Paper: PMC11088671
Source: Rummagene, which extracts columns of genes from supplementary tables. Genes are given as human symbols even where the study used another organism, and not in the table's order.

Column: 41598_2024_Article_61388.nxml-Table_2-Marker; 41598_2024_Article_61388.nxml-Table_3-Biomarker
Genes (8): BDNF, CCL2, ENO2, GFAP, MMP9, NPTX1, NRGN, VSNL1
